Paper: PMC4486509
Source: Rummagene, which extracts columns of genes from supplementary tables. Genes are given as human symbols even where the study used another organism, and not in the table's order.

Column: v1.xml-Table_1-Year
Genes (6): MAOA COMT NR3C1 BDNF OXTR SLC6A4
